Paper: PMC8424120
Gene lists read by software from the paper's tables and supplementary files (Rummagene). Names were converted to human gene symbols, whatever the organism studied; row order is not kept.

Column: Table_1.xlsx-Sheet1-Unnamed_9
Caption: reads with CIRI2 predicted a total of 8924 unique circRNAs among the 28 libraries (**Supplementary Table 1**)  Click here for additional data file
Genes (327): ABI3BP, ACADL, ACO2, ACP1, ACTA1, ACTN2, ADAMTS20, ADAMTS6, ADAMTSL1, ADGRG6, AFAP1, AGL, AHCY, AIMP1, AK1, ALG14, ALK, ANGEL1, ANKRD2, ANP32A, ANP32E, AP2M1, ARHGAP23, ARHGAP42, ARL15, ARMH3, ATIC, ATP5MF, ATP5PB, ATP6V1E1, BCAT1, BIN1, BRD9, CALM1, CALM2, CALR, CAP2, CAPN11, CAPN3, CAV3, CAVIN2, CAVIN4, CCT2, CD164, CENPQ, CEP350, CHD4, CLU, CMTR1, COG4, COL15A1, COL18A1, COL1A2, COL22A1, COL28A1, COL3A1, COL4A1, COL4A5, COL5A1, COL6A2, COPG1, CPLX1, CSDE1, CSRP3, CTSD, DAP3, DAPK2, DBN1, DCUN1D5, DDX46, DDX5, DDX55, DES, DHRS7, DHX58, DMXL1, DNAJC7, DNAJC8, DNTTIP1, DOT1L, DSTN, EEF1A1, EEF1A2, EEF2, EHBP1, EIF2S2, EIF4A2, EIF4G2, EIF5, ELF2, ELN, ENO1, ENTPD6, ENY2, EPB41L4A, EPG5, ERLIN2, ETFA, EXOC7, FAM114A1, FAM133B, FBXL17, FBXL22, FCHSD2, FGD3, FHL1, FKBP3, FKBP5, FTH1, GAPDH, GATM, GLT8D2, GMPR, GNL3, GPD1, GPI, GRAMD2B, GUCY1A2, HDGF, HDGFL2, HDLBP, HELLS, HMBS, HNRNPA2B1, HNRNPA3, HNRNPD, HNRNPM, HP1BP3, HSBP1, HSP90B1, HSPA8, HSPA9, HSPD1, IDH2, IFT74, ILKAP, IMPDH2, IPO11, ITGA4, JMY, KANK1, KCTD15, KIF1B, KIF4A, KLHDC4, LAMP1, LASP1, LIAS, LRRC2, MAP4, MAP7D3, MATN2, MCAM, MCTP1, MDH1, MLST8, MRPS26, MRPS33, MTSS2, MYL1, MYO18A, MYOZ1, MYPN, NACA, NAXD, NDUFAF1, NDUFS3, NEB, NEK9, NES, NFIB, NFYC, NIPBL, NIPSNAP2, NOLC1, NONO, NOX4, NRAP, NSA2, NUCKS1, NUCLEOLIN, NUDC, NUDT4, NUMA1, OBSCN, PABPC1, PALD1, PAQR9, PARP1, PDE1C, PDLIM5, PDLIM7, PDXK, PFKM, PFN2, PGAM1, PGM1, PGP, PHB2, PKM, PLAA, POLR2C, POLR2F, PPIH, PPP1R7, PPP6R3, PRDM1, PRKCQ, PRPS1, PSAP, PSIP1, PSMA6, PSMD7, PTEN, PTMA, PTMS, PTP4A2, PYCR1, RAB5IF, RBFOX1, RBFOX2, RCN1, RDX, RNASEH2B, RNF121, ROR2, RPL10A, RPL11, RPL19, RPL21, RPL22, RPL23A, RPL26L1, RPL27, RPL3, RPL32, RPL37, RPL37A, RPL4, RPL5, RPL6, RPL7, RPLP2, RPN1, RPS10, RPS11, RPS16, RPS2, RPS24, RPS3A, RPS6, RPS6KA3, RPS7, RPS8, RYR3, SEC63, SECISBP2, SELL, SEPTIN8, SERBP1, SESTD1, SGTA, SIAH1, SLC14A2, SLC1A3, SLC44A1, SLC6A8, SMC5, SMTNL2, SNX1, SOD2, SPARC, SPEN, SPTAN1, SPTLC1, SREK1, SRFBP1, SRGAP2, SRP19, SRSF6, STMN1, SUPT3H, SUPT5H, SYNPO2L, TAF13, TAF3, TBC1D22B, TBC1D5, TBC1D9B, TCP1, THBS4, TNNC2, TNNI2, TNNT2, TNNT3, TPI1, TPM3, TPT1, TRA2B, TRDN, TRIM55, TRIM63, TTN, TUBB4B, TXLNA, TYW5, UBAP2, UFD1, UMODL1, USP10, UTP18, VASH2, VCAN, VGLL3, VIM, VPS13A, WBP11, WDR1, WDR90, WNT11, XRCC4, YBX1, YIPF6, ZBTB41, ZFHX3, ZNF236, ZNF706
